Paper: PMC5382234
Gene lists read by software from the paper's tables and supplementary files (Rummagene). Names were converted to human gene symbols, whatever the organism studied; row order is not kept.

Column: mmc2.xlsx-13-Unnamed_5
Caption: us to highlight protein modules potentially relevant to understanding the GRB2 roles (Figure 2; **Data S1**)  Data S1. Filtering of Nonspecific Grb2-Binding Proteins by Spectral Counting, Related to Figure 2Adjusted normalized spectral abundance factor values of identified proteins were compared with those of a set of control purifications from wild-type CD4+ T cells that lacked expression of any OST-tagged proteins. Protein abundance was estimated by the average normalized spectral abundance factor value for each protein. To pass high-confidence filtering, interactors had to show enrichment five times greater than the control, had to be observed in a least three of the four biological replicates and had to be non-ribosomal proteins
Genes (51): SFXN1, GRB2, PLCG1, SHC1, ITSN2, RAB3IL1, VAV1, RPN2, GAB3, IRGM, HADHA, TPP2, CD5, SOS2, ARAP1, ITK, FYN, PLP2, GRAP2, GRAP, LAT, WIPF1, INPP5D, RPN1, ASAP1, TAPBP, VAV3, SRRM2, PTPRA, CCT6A, CD28, SOS1, SRSF2, CBLB, CD6, CBL, ESRP2, TOP1, LCP2, RBM39, PSMD2, SATB1, RAB7A, CNN2, DNM2, DOCK2, PEAK1, LAX1, PPP1CA, INPPL1, ANXA6

Column: mmc2.xlsx-13-Unnamed_8
Genes (79): VAV3, SATB1, PSMD2, RPN1, FYN, DNM2, DOCK2, CCT6A, SSR1, PDCD6IP, PRRC2A, ANXA6, GRB2, VAV1, CNN2, HNRNPH1, GRAP2, GRAP, LCP2, TMED10, SFXN1, HADHA, OGDH, RUVBL1, RPN2, SPN, ITGB2, CD28, KHDRBS1, IRGM, SOS1, SRRM2, ESRP2, THEMIS, ITSN2, SH3KBP1, PLCG1, CD6, CBLB, CBL, PRPF40A, SRSF2, TAPBP, GZMB, PTPRA, PTPN11, LAX1, SAMHD1, ITK, UBASH3A, SEC61A1, CD5, INPP5D, TMPO, INPPL1, MAP4K1, LAT, RBM39, SHC1, TRIM56, RAB7A, SOS2, SMARCA4, PEAK1, EPS15L1, GAB3, PLP2, PPP1CA, SEC61B, TPP2, ARAP1, WIPF1, PPP2R1A, RUVBL2, PTPN12, ASAP1, SLC25A3, SH3BGRL, TOP1
